Paper: PMC12043677
Source: Rummagene, which extracts columns of genes from supplementary tables. Genes are given as human symbols even where the study used another organism, and not in the table's order.

Column: Table5.docx-0-Protein
Genes (8): ABAT, ABCB11, APOF, C8B, CENPV, FBXL3, MBTPS1, ZFP1
